Paper: PMC3693909
Source: Rummagene, which extracts columns of genes from supplementary tables. Genes are given as human symbols even where the study used another organism, and not in the table's order.

Column: 2045-3701-3-5.pdf-3-Chemokines; 2045-3701-3-5.nxml--Chemokines
Caption: by endothelial cells are responsible for supplying nutrients and transporting metabolic and biological waste [**2**]  Chemokines in tumor microenvironment and effects on tumor progressionCCR2CCR1,4,5CCR5CCR1,3,5CCR1,2,3CCR2,3,5CCR3CCR1CCR4unknownCCR7,11CCR6CCR9,11CCR2,3,10CXCR1,2CXCR2CXCR3CXCR4CXCR5CX3CR1
Genes (31): CCL11 CCL16 CCL17 CCL18 CCL19 CCL2 CCL20 CCL21 CCL22 CCL23 CCL24 CCL25 CCL26 CCL27 CCL3 CCL4 CCL5 CCL7 CCL8 CX3CL1 CXCL1 CXCL10 CXCL11 CXCL12 CXCL13 CXCL14 CXCL2 CXCL6 CXCL8 CXCL9 PF4

Column: 2045-3701-3-5.pdf-3-Chemokine_receptors; 2045-3701-3-5.nxml--Chemokine_receptors
Genes (11): CCR1 CCR2 CCR3 CCR4 CCR5 CCR6 CX3CR1 CXCR2 CXCR3 CXCR4 CXCR5
